Paper: PMC11106376
Gene lists read by software from the paper's tables and supplementary files (Rummagene). Names were converted to human gene symbols, whatever the organism studied; row order is not kept.

Column: fcvm-11-1373279.nxml-Table_2-Gene
Genes (12): TEK CNN1 CDH5 ACTB COL3A1 ACTA2 EZH2 COL1A1 TAGLN GAPDH NOS3 PECAM1
